Paper: PMC13626842
Gene lists read by software from the paper's tables and supplementary files (Rummagene). Names were converted to human gene symbols, whatever the organism studied; row order is not kept.

Column: jci-136-203785-s258.xlsx-Fig2_D-Gene_expression_LSMean
Genes (5): ATM ATR CHEK1 CHEK2 IRF1
